Gene lists read by software from the paper's tables and supplementary files (Rummagene). Names were converted to human gene symbols, whatever the organism studied; row order is not kept.

Genes (12): AXL, YWHAB, ANXA5, DSG2, RAB18, SHH, BRMS1, ANXA6, CD81, ATR, PGD, ANXA11
Column: NIHMS1503267-supplement-4.xlsx-MS_data-Unnamed_1
Caption: RAB18, p = 0.008; AXL, p < 0.001; TMED10, p = 0.001 (Figure 7E; **Table S3**)

Paper: PMC6178983
